Paper: PMC3081372
Source: Rummagene, which extracts columns of genes from supplementary tables. Genes are given as human symbols even where the study used another organism, and not in the table's order.

Column: v1.xml-Table_4-cytokine
Genes (12): VEGFA IL2 IL13 IL9 IL6 IL4 IL3 CCL2 IL10 IL5 CCL5 IL17A
